Paper: PMC11059230
Source: Rummagene, which extracts columns of genes from supplementary tables. Genes are given as human symbols even where the study used another organism, and not in the table's order.

Column: ajc-28-5-236.nxml-Table_2-Gene
Genes (12): ACTC1 AKAP6 CAMK2G CASQ2 CDKN3 CHEK1 JAK2 REEP1 RYR2 SERPINH1 SPP1 WFS1
